Source: Rummagene, which extracts columns of genes from supplementary tables. Genes are given as human symbols even where the study used another organism, and not in the table's order.

Genes (5): LCAT, PLTP, CETP, PON1, LIPG
Column: jcm-10-01693.nxml--Enzyme
Caption: impair its immunomodulatory functions, converting it from an anti-inflammatory molecule to a proinflammatory one (**Table 1**)  Mechanisms of HDL dysfunction during sepsis by alterations in HDL-associated proteinsLCATCETPPLTPPONPAF-AHELSAAPLA2

Paper: PMC8071007
